Paper: PMC7312808
Gene lists read by software from the paper's tables and supplementary files (Rummagene). Names were converted to human gene symbols, whatever the organism studied; row order is not kept.

Column: ijerph-17-03914.nxml--Code_Assigned_to_Well_Water
Caption: The fluoride content in the filtered water in the 12 cities is given in **Table 3**  Fluoride content in filtered water in the 12 cities in Southwest region of KSAMin.Filtered WaterF2F3F4F5F6F7F8F9F10F11F12Average/mean
Genes (8): C3 C9 C12orf57 C2 C7 C5 C6 C4A

Column: ijerph-17-03914.nxml--Code_Assigned_to_Filtered_Water; ijerph-17-03914.nxml--Water_Source
Genes (10): F9 F7 F10 F11 F12 F5 F8 F2 ATP5PF F3
